Gene lists read by software from the paper's tables and supplementary files (Rummagene). Names were converted to human gene symbols, whatever the organism studied; row order is not kept.

Genes (7): AP3B1 CRYAA EPHA2 GLI2 HPS3 LTBP2 SIPA1L3
Column: 13023_2020_1484_MOESM1_ESM.xlsx-Hoja1-Gene
Caption: pathogenic heterozygous substitutions in CRYAA affecting different nucleotides of the termination codon. In case **1**  Additional file 1

Paper: PMC7427288
